Paper: PMC11906354 (part 2 of 2)
Gene lists read by software from the paper's tables and supplementary files (Rummagene). Names were converted to human gene symbols, whatever the organism studied; row order is not kept.

Column: 41588_2025_2087_MOESM4_ESM.xlsx-ST14-Unnamed_1
Genes (1439): A1BG A2M ABCC5 ABCD2 ABCF2 ABHD16A ABHD2 ABHD8 ABITRAM ABLIM2 ABRAXAS2 ACBD4 ACKR2 ACOT1 ACP2 ACSF3 ACSL5 ACSS2 ACTN2 ACYP1 ADAM28 ADAM32 ADAM33 ADAMTS7 ADAMTSL4 ADH5 ADPRHL1 ADSL AFMID AGAP5 AHR AIP AK4 AK6 AKAP13 AKAP6 AKT2 AKTIP ALAS1 ALDH5A1 ALKBH5 ALPK3 ANAPC13 ANK3 ANKDD1A ANKLE1 ANKRD12 ANKRD13B ANKRD17 ANKRD2 ANKRD36C ANKRD40 ANKRD44 ANKRD9 ANTXRL AOAH AP2S1 AP5Z1 APC APOA4 APOBEC3G ARFGAP3 ARHGAP1 ARHGAP17 ARHGAP19 ARHGAP27 ARHGAP42 ARHGEF10 ARHGEF12 ARHGEF19 ARHGEF2 ARHGEF3 ARHGEF39 ARHGEF4 ARHGEF5 ARID2 ARL1 ARL17A ARL17B ARL6IP1 ARL6IP5 ARL8A ARMC6 ARMC8 ARMH3 ARPC4 ARPC5 ART3 ASB1 ASIC1 ASS1 ATF1 ATF4 ATF5 ATF7 ATG5 ATP13A3 ATP1B1 ATP2C1 ATP6V1F B9D1 BABAM1 BACC1 BACH1 BAD BAG6 BAIAP2 BAK1 BAZ2A BCAR1 BEAN1 BEND5 BHLHE41 BICC1 BLACAT1 BLK BLVRA BMP4 BMS1 BNIPL BOD1 BOP1 BSG BTAF1 BTBD1 BTBD10 BTD BTN3A1 BTRC C10orf62 C11orf24 C11orf52 C11orf98 C12orf43 C18orf21 C19orf38 C1GALT1 C1QL3 C1QTNF4 C1orf122 C1orf174 C1orf226 C20orf203 C2orf15 C3orf18 C5orf47 C7orf25 C8orf48 CABCOCO1 CACNA1D CACNA2D2 CACNB4 CACUL1 CACYBP CALM1 CAPN11 CAPS CAPZA2 CASQ2 CATSPERZ CBR1 CBR3 CC2D2A CCDC136 CCDC141 CCDC163 CCDC17 CCDC54 CCDC7 CCDC85A CCDC88B CCDC9 CCDC92 CCL13 CCL26 CCND2 CCNI CCNT2 CCNY CCPG1 CD180 CD28 CD300C CD302 CD79B CDC26 CDC27 CDC42 CDC50B CDC5L CDH13 CDH17 CDK5RAP1 CDKL1 CDKN1A CDKN2D CDKN3 CDV3 CEACAM19 CEBPZOS CELA2A CELA2B CEND1 CEP63 CEP72 CERKL CERS5 CFAP20 CFAP263 CFAP43 CFAP61 CFAP68 CFAP96 CGB7 CHCHD4 CHD1L CHMP4C CHPF CHRAC1 CHRNA5 CHRNB1 CHST6 CHST9 CIB1 CILP CIT CIZ1 CLCNKA CLCNKB CLDN12 CLDN20 CLDN23 CLDND1 CLEC11A CLGN CLHC1 CLMP CLN3 CLOCK CMKLR1 CMTM3 CMYA5 CNGA4 CNOT11 CNOT8 CNTFR CNTLN CNTN6 COG5 COL18A1 COL4A2 COL5A2 COMMD5 COMTD1 COPRS COPZ2 COQ7 COX14 COX16 COX19 COX20 CP CPLANE2 CPN2 CPNE3 CPSF3 CPT1C CRACR2B CRIP3 CRIPTO CRMP1 CRYGD CSK CSNK1G1 CSRNP2 CTIF CTNNAL1 CTSB CTSC CTSH CTSW CUL1 CXCL12 CYB5D1 CYP1A1 CYP2C8 CYP2R1 CYP4F11 CYP4F12 CYP8B1 DAG1 DAPK3 DCAF15 DCAF6 DCBLD2 DCK DDB2 DDHD2 DDI2 DDX10 DDX23 DDX28 DDX42 DDX52 DEF8 DEPDC7 DERL3 DES DGAT1 DGKB DGKG DHDH DHFR2 DHODH DHTKD1 DHX36 DIP2B DKK1 DLEU7 DLG5 DMPK DMTN DMWD DNAAF4 DNAH1 DNAI3 DNAI4 DNAJB7 DNAJC11 DNAJC15 DNAJC18 DNASE1L2 DOT1L DPH3 DPP10 DPYSL2 DTX4 DUS2 DUSP3 DUSP5 DYM DYNC1LI2 DYNLRB1 DYNLT5 DYSF DZIP1L E2F6 ECE1 ECHS1 ECI1 ECM1 EDARADD EDC4 EDEM2 EEF1D EEF1G EFNB3 EHMT2 EID2B EIF1B EIF2AK2 EIF2B2 EIF4ENIF1 ELF1 ELMO2 ELMOD2 ELOVL6 EMB ENOSF1 ENPEP ENTR1 EOGT EPAS1 EPB41 EPB41L5 EPC1 EPHA1 EPHA2 EPHB1 EPM2AIP1 EPN1 ERBB2 ERICH4 ERO1B ESRP2 ESRRB ESS2 ETFBKMT EVI5L EXOC1 EXOC6B EXOC7 EXOG EXOSC3 FAABTP FAAP20 FABP2 FAM110A FAM110D FAM111A FAM117B FAM131C FAM171A1 FAM20B FAM222A FAM234A FAM47E FAM76A FAM78A FARS2 FBLN5 FBXO11 FBXO22 FBXO27 FBXO32 FBXW4 FCAR FDPS FDXACB1 FEM1A FEN1 FERMT1 FERMT2 FES FGF1 FGFR1 FGFR3 FGL2 FHIP2B FHOD3 FIBP FKBP2 FKBP7 FLI1 FMC1 FMNL1 FMNL2 FNDC3B FNIP2 FOLH1 FOXF1 FOXN3 FOXRED1 FPGS FRMD4B FRRS1 FRRS1L FUOM FYRD1 FZD2 GABARAPL1 GABRP GALC GALK2 GANAB GAPDH GAR1 GARNL3 GATAD2B GBA1 GCNT2 GCSH GDE1 GDPD3 GDPD4 GDPGP1 GET1 GFI1 GFM1 GGT7 GINM1 GLB1L2 GLIPR2 GLT8D2 GNA13 GNAI1 GNB4 GNG5 GNGT2 GNRHR GOLGA6L4 GOLPH3 GON4L GOPC GORAB GOSR2 GPATCH11 GPC2 GPC6 GPN2 GPR132 GPR153 GPR156 GPR157 GPR22 GPR65 GPR88 GPX1 GPX3 GRAMD1B GRAP GRB7 GRN GSC GSTT2B GTF2A2 GTSF1 GXYLT1 GYG1 H2AX H3C1 H4C9 HACL1 HAGHL HBP1 HCFC2 HCN3 HCRTR1 HEATR1 HEATR5B HELZ HEMK1 HEMK2 HEY2 HFE HHATL HIGD1A HIKESHI HINT3 HIPK3 HIPK4 HLA-DPA1 HLCS HLF HLTF HNRNPU HOOK3 HOXA3 HOXC5 HOXC6 HOXD8 HPCAL4 HSD17B11 HSD17B14 HSF1 HSP90B1 HSPA4 HSPB2 HSPB7 HSPB8 HSPBP1 HYAL1 HYAL2 IBA57 ICAM1 IDH1 IFI6 IFNAR1 IFRD2 IFT140 IFT54 IFT70A IFT81 IFT88 IGFALS IGFBP4 IGHMBP2 IGSF11 IGSF6 IKZF3 IL17D IL4R ILF3 INHA INKA1 INPP5F INPP5K INTS7 IP6K3 IQANK1 IQCH IQSEC3 ISY1 ITGA7 ITGB3 ITGBL1 ITIH3 ITPR3 JPH2 KANSL1 KAT5 KATNB1 KBTBD12 KBTBD3 KCNA2 KCNA3 KCNA4 KCNAB1 KCND3 KCNJ11 KCNJ12 KCNK3 KCNK7 KCNMA1 KCNS3 KCP KCTD20 KCTD4 KCTD7 KCTD9 KDELR2 KDF1 KDM2B KDM6B KIF15 KIF16B KIF1C KIF21A KIRREL3 KLHDC8B KLHL27 KLHL40 KLRG1 KPNA4 KRR1 KRT23 KY L3MBTL1 LATS1 LBHD1 LBR LDB3 LEFTY1 LEFTY2 LETM2 LETMD1 LGALS3BP LGALS7B LGR4 LIMA1 LLGL2 LMF1 LOXL2 LPAR3 LPCAT2 LPL LRIF1 LRIT3 LRMDA LRP2BP LRP5 LRRC37A LRRC43 LRRC61 LSM1 LSM14B LSM4 LSMEM2 LTBP3 LUC7L2 LUC7L3 LUM LURAP1L LY6G5C LYN LYPLAL1 LYRM4 LYSMD2 LYST MACROH2A1 MAD1L1 MADCAM1 MADD MAEA MAFG MAN2B1 MAP1LC3A MAP3K1 MAP3K10 MAP3K11 MAP3K2 MAP3K3 MAP4 MAPT MARK3 MARVELD2 MAST2 MCL1 MECR MEIOB MEIOSIN METTL16 METTL21A METTL2B METTL4 MFHAS1 MFSD1 MGAT4A MGRN1 MGST3 MIA2 MICB MICOS10 MINDY4 MLF1 MLH1 MLST8 MLXIP MMADHC MMP1 MMP11 MMP15 MMP25 MNS1 MOB1B MOCOS MORC2 MPDU1 MPEG1 MPPED2 MRAS MRE11 MRGPRF MROH6 MRPL38 MRPL55 MRPS14 MRPS16 MRPS21 MRPS22 MRPS33 MRPS5 MRTFA MS4A14 MSH4 MSH6 MSI1 MSRA MST1 MST1R MT1H MT1M MTCL1 MTHFR MTMR9 MTSS1 MUSTN1 MUTYH MVB12A MVK MXRA7 MYBPH MYDGF MYF6 MYH7B MYL4 MYL6 MYO9B MYOZ1 MYOZ2 N4BP2 NAA60 NAB1 NACA NACAD NAE1 NAGPA NAT8 NAXD NCEH1 NCK2 NCLN NDUFS7 NDUFV2 NEFH NEIL2 NEK11 NEK4 NEK8 NET1 NFATC2 NFATC2IP NFATC3 NGDN NGRN NHERF2 NIBAN2 NIM1K NISCH NKTR NLRC3 NLRC5 NMB NNT NOD2 NOS1AP NOVA1 NPC1 NPIPA1 NPPB NR1H3 NR2C2 NRAP NRN1L NSD3 NSF NSMCE3 NSUN3 NT5C3A NT5DC3 NTAN1 NTAQ1 NTNG1 NUBP1 NUBP2 NUDCD2 NUDT12 NUDT13 NUFIP1 NUPR1 NUTF2 NUTM2A OCA2 OGG1 OIT3 OLFM2 OPN4 OR2W3 OR5K2 ORMDL3 OSBPL10 OSBPL11 OSER1 OSR1 P2RX4 PAAF1 PANX1 PARD3 PATL1 PBLD PCBP1 PCDHB3 PCDHGA11 PCDHGB1 PCDHGB5 PCDHGB6 PCNX3 PCP4L1 PCSK2 PCSK4 PDCD6 PDE8A PDLIM1 PDLIM3 PDPK1 PDZK1IP1 PDZRN3 PENK PEPD PEX5 PGAP1 PGAP3 PHACTR1 PHACTR4 PHETA1 PHF10 PHLDA1 PHPT1 PIAS2 PIERCE2 PIGH PIGP PIGU PIGV PIGX PIK3R4 PIKFYVE PIM1 PINX1 PIWIL4 PJVK PKP2 PLD3 PLD6 PLEC PLEKHA3 PLEKHA4 PLEKHA6 PLEKHM2 PLN PLPP5 PLVAP PMEPA1 PNKD PNMT PNN POC1A POC1B PODNL1 POFUT4 POLDIP2 POLK POLR2A POLR3D POLR3K POM121C POMT1 POPDC1 POPDC3 PPARGC1B PPCDC PPIL4 PPM1M PPP1R13L PPP1R14B PPP1R15A PPP1R18 PPP1R1A PPP1R21 PPP1R7 PPP2R1B PPP2R5A PPP3CC PRAG1 PRDX1 PRDX3 PRICKLE1 PRKAB2 PRKCA PRKCH PRKD3 PRKRA PRMT6 PROB1 PROCR PROM1 PROM2 PRPF4 PRPSAP2 PRRX1 PRSS3 PRX PSENEN PSMG1 PTCH1 PTGR1 PTHLH PTPN12 PTPN21 PTPN5 PTPRB PTPRC PTPRE PTRH1 PUS1 PWP2 PWWP2A PXN PXT1 PYHIN1 QPCT QSER1 QSOX1 RAB11FIP2 RAB11FIP5 RAB15 RAB37 RAB40B RAB40C RAB5A RAB5B RABGAP1 RAD18 RAD9B RAET1E RAET1G RAG1 RAMAC RANBP3 RAPGEF1 RARRES1 RASA3 RASGEF1C RASGRP3 RASL11B RBAK RBM4B RBM5 RBM6 RCHY1 RDH5 REEP3 REEP6 REG1A REM1 RER1 REX1BD RFT1 RFTN2 RFX8 RGL4 RGS10 RGS11 RHOBTB2 RHOG RHPN2 RILPL2 RIPK1 RIPK2 RMC1 RMI2 RMND1 RNASEH2C RNF123 RNF139 RNF149 RNF150 RNF167 RNF169 RNF170 RNF185 RNF215 RNF34 RNF6 RNFT1 RNH1 ROBO4 ROM1 RPAP2 RPF1 RPF2 RPL3 RPL4 RPP30 RPS15A RPS16 RPS27A RPS3 RPS6KA4 RPS6KL1 RPS7 RPUSD4 RRAS2 RSPH14 RSPO3 RSRC1 RTN4 RTN4RL1 RUSC1 RUSC2 S100A3 SACK1B SASH1 SAT2 SBF2 SBNO1 SCAMP3 SCAMP5 SCGB3A1 SCOC SCUBE2 SCYL3 SDR39U1 SEC11A SEC23IP SEC24C SEC24D SEC62 SECISBP2L SELENOM SEMA3A SEMA3B SEMA3F SEMA4A SEMA4B SEMA4D SENP3 SENP6 SENP8 SERP1 SERPINF2 SETBP1 SETD4 SETD9 SEZ6L SFI1 SFMBT1 SGF29 SGIP1 SH2D7 SH3BGR SHCBP1 SHOC2 SIAH2 SIGLEC5 SIL1 SIM2 SIRAL1 SIX5 SKA2 SKI SLC16A3 SLC17A9 SLC19A1 SLC19A3 SLC1A3 SLC1A5 SLC22A7 SLC23A1 SLC25A24 SLC25A39 SLC25A51 SLC29A4 SLC2A12 SLC30A2 SLC35A3 SLC35D4 SLC35F1 SLC35H1 SLC41A1 SLC44A1 SLC44A2 SLC6A6 SLC7A5 SLC7A6 SLC7A8 SLC7A9 SLC8A2 SLC9A3 SLFN12 SLFN5 SLITRK6 SMAD3 SMARCA4 SMARCAD1 SMARCB1 SMARCD2 SMARCD3 SMIM43 SMTN SNAP91 SNCB SNN SNORC SNRPA SNRPA1 SNTB2 SOCS6 SORBS3 SOST SOX8 SP3 SPA17 SPATA1 SPATA24 SPATA4 SPATS2L SPCS2 SPMIP8 SPNS1 SPON1 SPPL2A SPPL2B SPRY4 SPTB SPTBN5 SQLE SRARP SRL SRP19 SRSF3 SSPN SSR1 ST13 ST6GAL1 STAB1 STAC3 STARD13 STBD1 STEAP1 STIMATE STING1 STK10 STK40 STKLD1 STON1 STON2 STRN STT3B STX19 STX3 SUCLA2 SUCLG1 SUGP2 SULT1A2 SULT1C4 SUMO4 SURF1 SV2B SYMPK SYNM SYNPO2L SYT11 SZRD1 TAB2 TACR2 TADA3 TAGLN3 TAL1 TAMM41 TANC1 TAOK1 TAPBP TARS2 TBC1D2 TBC1D32 TBC1D8 TBCB TBCD TBX20 TCEA3 TCN1 TCP1 TCP11L1 TDG TEAD3 TECRL TEDC1 TEKTIP1 TELO2 TENM2 TENM4 TENT4A TESK2 TFB1M TFCP2L1 TIAL1 TIGD5 TIGD7 TIMM50 TIMM8B TIMP2 TIPARP TIRAP TLE2 TLR5 TLR9 TM4SF1 TM6SF1 TMED3 TMEM106C TMEM150C TMEM151A TMEM167A TMEM168 TMEM176B TMEM182 TMEM184A TMEM198 TMEM200B TMEM204 TMEM216 TMEM245 TMEM256 TMEM43 TMEM69 TMEM70 TMEM97 TNFRSF11A TNFRSF19 TNFSF12 TNFSF13 TNN TNNC1 TNNT1 TNPO3 TNS2 TP53I13 TP53INP1 TPD52L2 TPGS1 TPGS2 TRAPPC12 TRAPPC6B TRDN TRIL TRIM11 TRIM2 TRIM63 TRIM65 TRMT44 TROAP TRPC4AP TRPM7 TSC2 TSLIG2 TSPAN2 TTC16 TTC3 TTC8 TTC9 TTC9B TTF2 TTN TTYH2 TUFM TULP4 TWF2 TXNDC11 TYK2 TYRP1 TYW2 U2AF1L4 U2AF2 UBA7 UBASH3A UBE2D3 UBE2I UBE2K UBE2L3 UBE2R2 UBE3B UBE4B UBR1 UBR3 UBR4 UCN UQCC1 UQCC5 USP25 USP31 USP4 USP53 UST UTP18 UTP3 UTP6 VASH1 VASN VCL VCPKMT VEGFC VMA12 VMAC VPREB3 VPS13A VPS52 VSX1 VWA5A VWA7 WAC WARS2 WDR11 WDR19 WDR27 WDR46 WDR73 WDR81 WDR82 WDR83OS WDR90 WDR91 WHAMM WIPF1 WNK2 WNT3 WT1 WTAP WWOX XKR6 XPC XPO1 XPO4 XPO7 XRCC4 XRN1 YBX3 YES1 YY1AP1 ZBTB17 ZBTB26 ZBTB32 ZBTB44 ZBTB5 ZC3H14 ZDHHC11 ZFP36L1 ZFP62 ZFYVE16 ZFYVE26 ZNF10 ZNF12 ZNF14 ZNF160 ZNF165 ZNF169 ZNF202 ZNF208 ZNF229 ZNF253 ZNF257 ZNF280D ZNF287 ZNF34 ZNF347 ZNF385C ZNF396 ZNF408 ZNF415 ZNF429 ZNF480 ZNF527 ZNF552 ZNF569 ZNF587 ZNF592 ZNF611 ZNF624 ZNF644 ZNF652 ZNF664 ZNF676 ZNF70 ZNF704 ZNF708 ZNF726 ZNF772 ZNF783 ZNF839 ZNF98 ZNHIT6 ZNRD2 ZNRF3 ZRANB1 ZSCAN30 ZSWIM5 ZSWIM8 ZWINT ZYX

Column: 41588_2025_2087_MOESM4_ESM.xlsx-ST15-Unnamed_1
Genes (37): ACTBL2 ADPRHL1 ADSL BAG3 CCT8 CDKN1A CEP68 CHPF COL4A2 ERI1 FNDC3B GMPR HEY2 HLF HSPB7 LMF1 MAPRE2 MITF MLIP MTSS1 PDE3A PRKCA PROM1 PROX1 PTPN21 PXN RAPGEF1 RNF207 SIPA1L1 SLC1A3 SPATS2L SRL SSPN STRN SVIL TBX3 XPO7

Column: 41588_2025_2087_MOESM4_ESM.xlsx-ST16-Supplementary_Table_16A_Rare_loss_of_function_variant_burden_testing_in_GEL_BRRD_and_UKB_for_the_26_prioritized_genes
Genes (26): ACTN2 ADPRHL1 ALPK3 CCDC141 DCUN1D2 FHOD3 FLNC FNDC3B GMPR HSPB7 KLHL38 MITF MLIP NEXN PDE3A PLN PROX1 RNF207 SLC1A3 SRL SSTR5 SVIL SYNPO2L TMEM182 TNRC6B TTN

Column: 41588_2025_2087_MOESM4_ESM.xlsx-ST19-Unnamed_5
Genes (10): ALYREF ASAH1 CAT CTSG FLVCR2 GC GCA GGCT TBXT TG
